Paper: PMC4409015
Gene lists read by software from the paper's tables and supplementary files (Rummagene). Names were converted to human gene symbols, whatever the organism studied; row order is not kept.

Column: pone.0126789.s001.docx-0-RefSeq_genes_2
Caption: There are errors in Tables 2 and **S2**  Stage 1 SNPs showing associations with diabetic retinopathy with P<10–5 using the best model.(DOCX)  Click here for additional data file
Genes (5): PRELP, DDX18, SALL3, TAFA4, QDPR
